Paper: PMC6035266
Source: Rummagene, which extracts columns of genes from supplementary tables. Genes are given as human symbols even where the study used another organism, and not in the table's order.

Column: 41416_2018_Article_137.nxml--Gene_symbol
Caption: through a variety of cellular mechanisms including altered nuclear gene expression. To test whether G**1**  Expression changes of genes associated with redox regulation and metastatic potential in MCF-7G1P3 cellsGene arrayAKR1C2AKR1B10AKR1C3AKR1C4AXIN2BMP4BMP5S100A4SNAI2TGFBR2TGFBR3PAK1PRKD2SEMA5AANXA1LYNNANOS3PLAUSERPINE2GJA1CAV1NEBLLCP1ABLIM1SCIN
Genes (25): ABLIM1, AKR1B10, AKR1C2, AKR1C3, AKR1C4, ANXA1, AXIN2, BMP4, BMP5, CAV1, GJA1, LCP1, LYN, NANOS3, NEBL, PAK1, PLAU, PRKD2, S100A4, SCIN, SEMA5A, SERPINE2, SNAI2, TGFBR2, TGFBR3
